Paper: PMC12666318
Gene lists read by software from the paper's tables and supplementary files (Rummagene). Names were converted to human gene symbols, whatever the organism studied; row order is not kept.

Column: can-25-0273_supplementary_tables_s1-s9_suppst1-9.docx-2-Table_S3_tRF_inhibitor_and_siRNA_sequences_1
Genes (6): AGO2, DICER1, ELAC2, LAP3, STAT1, ZNF282

Column: can-25-0273_table_s10_suppst10.xlsx-con_vs_in_in_vs_in_mi_all-id
Genes (138): AATF, ADM2, ADSS1, AHNAK2, ALDH1L2, ALDH3B1, ANAPC16, ANKRD2, APOBEC3B, AQP3, ARHGEF17, ASNS, C11orf86, C3, C8orf44-SGK3, CA12, CALHM2, CCL20, CCN5, CDC42BPG, CDK6, CEMIP2, CENPB, CFB, CGN, CHAC1, CLDN11, CLIC3, COL17A1, CREB5, CTSD, CXCL5, CXCL8, DCAF6, DDIT4L, E2F7, EEIG1, EI24, ELF3, ENHO, ETV4, EXT1, EXTL3, F2RL2, FKBP5, FURIN, GJA1, GSTM3, GSTZ1, HMGA2, HOXB9, HSBP1L1, HSPB1, IGSF3, IL10RB, KCTD9, LAP3, LCN2, LOX, MARCHF4, MED24, MFSD2A, MISP, MPST, MT1A, MT1X, MUC1, MYO18A, NANOS1, NAPSA, NDNF, NDRG1, NPR3, NT5E, PACSIN2, PCK2, PDE5A, PDE9A, PDZK1IP1, PECR, PELP1, PER1, PHGDH, PIGB, PIK3R2, PIKFYVE, PKP4, PLAAT4, PLEKHA4, PMF1-BGLAP, PNPLA2, PPL, PPM1G, PRAME, PRODH, PSAT1, PTPRH, PTPRJ, RARG, RELB, RHOV, RILP, S100A4, SAT1, SEC61B, SELENOP, SERTAD1, SHLD2, SLC12A8, SLC34A2, SLC35D1, SLC7A11, SLC7A2, SLPI, SMPD1, SPDYE2, SPRYD4, SRSF9, STC2, STING1, SULT1A3, SYT12, TIMELESS, TNNC1, TNS2, TP53I3, TPST2, TRAM1, TUBB2B, ULBP1, VASP, XAGE1B, YIPF6, ZFP14, ZNF112, ZNF169, ZNF285, ZNF551

Column: can-25-0273_table_s10_suppst10.xlsx-con_vs_in_in_vs_in_mi_all-Symbol
Genes (140): AATF, ADM2, ADSS1, AHNAK2, ALDH1L2, ALDH3B1, ANAPC16, ANKRD2, APOBEC3B, AQP3, ARHGEF17, ASNS, C11orf86, C3, C8orf44-SGK3, CA12, CALHM2, CCL20, CCN5, CDC42, CDC42BPG, CDK6, CEMIP2, CENPB, CFB, CGN, CHAC1, CLDN11, CLIC3, COL17A1, CREB5, CTSD, CXCL5, CXCL8, DCAF6, DDIT4L, E2F7, EEIG1, EI24, ELF3, ENHO, ETV4, EXT1, EXTL3, F2RL2, FKBP5, FURIN, GJA1, GSTM3, GSTZ1, HMGA2, HOXB9, HSBP1L1, HSPB1, IGSF3, IL10RB, KCTD9, LAP3, LCN2, LOX, MARCHF4, MED24, MFSD2A, MISP, MPST, MT1A, MT1X, MUC1, MYO18A, NANOS1, NAPSA, NDNF, NDRG1, NPR3, NT5E, PACSIN2, PCK2, PDE5A, PDE9A, PDZK1IP1, PECR, PELP1, PER1, PHGDH, PIGB, PIK3R2, PIKFYVE, PKP4, PLAAT4, PLEKHA4, PMF1-BGLAP, PNPLA2, PPL, PPM1G, PPP3R1, PRAME, PRODH, PSAT1, PTPRH, PTPRJ, RARG, RBM7, RELB, RHOV, RILP, S100A4, SAT1, SEC61B, SERTAD1, SHLD2, SLC12A8, SLC34A2, SLC35D1, SLC7A11, SLC7A2, SLPI, SMPD1, SPDYE2, SPRYD4, SRSF9, STC2, STING1, SULT1A3, SYT12, TIMELESS, TNNC1, TNS2, TP53I3, TPST2, TRAM1, TUBB2B, ULBP1, VASP, XAGE1B, YIPF6, ZFP14, ZNF112, ZNF169, ZNF285, ZNF551

Column: can-25-0273_table_s12_suppst12.xlsx-reactom-Genes
Genes (30): ADM2, ALDH1L2, ASNS, CA12, CCL20, CDK6, CHAC1, CLDN11, CXCL8, E2F7, ETV4, F2RL2, GJA1, GSTM3, HMGA2, LOX, MFSD2A, MT1A, MT1X, NT5E, PCK2, PDE5A, PHGDH, PSAT1, SLC34A2, SLC7A11, SLC7A2, STC2, TUBB2B, ULBP1
